Paper: PMC5541308
Gene lists read by software from the paper's tables and supplementary files (Rummagene). Names were converted to human gene symbols, whatever the organism studied; row order is not kept.

Column: genes-08-00175.nxml--Mammalian_DG
Caption: capable of excising about a half dozen lesions [17,18]. For example, as presented in **Table 1**  Common and unique substrates of mammalian DNA glycosylases (DGs)NEIL1NEIL2NEIL3OGG1NTHL1
Genes (5): NEIL1 NEIL2 NEIL3 NTHL1 OGG1
